Source: Rummagene, which extracts columns of genes from supplementary tables. Genes are given as human symbols even where the study used another organism, and not in the table's order.

Genes (785): A2M, AASS, ABCA1, ABCA10, ABCA12, ABCA13, ABCA4, ABCA7, ABCC3, ABL1, ABLIM1, ABTB2, ACSF2, ACSS3, ACTN2, ACTR8, ADAM23, ADAMTS10, ADAMTS18, ADAMTS20, ADAMTS5, ADAMTS9, ADGRG4, ADGRL3, ADGRV1, AFF3, AGAP6, AHCYL2, AHNAK, AHNAK2, AKAP8L, AKAP9, ALB, ALDH16A1, ALDH18A1, ALDOB, ALG10B, ALMS1, ALPK3, AMY1B, ANK2, ANKRD11, ANKRD36, ANKRD50, ANKS1B, ANO3, AP4E1, APC, APOB, APPL1, AQR, ARCN1, ARFGEF1, ARFGEF2, ARHGAP31, ARHGAP5, ARHGEF5, ARID1A, ARID1B, ASAP1, ASB15, ASCC3, ASTL, ASXL1, ASXL3, ATF6B, ATF7IP2, ATG13, ATM, ATP11A, ATP1A1, ATP1A2, ATP2A1, ATP7A, ATRNL1, ATRX, ATXN2L, AVIL, B3GNT2, B4GALNT3, BAG6, BAP1, BARD1, BAZ2B, BCAN, BCAS2, BCL6, BCORL1, BIRC6, BLM, BLTP3B, BRD7, BRIP1, BRWD1, C11orf24, C3, CABIN1, CACNA1A, CACNA1B, CACNA1C, CACNA1E, CACNA1F, CACNA1G, CALD1, CAMTA1, CAND1, CAPN3, CARD11, CARMIL1, CASZ1, CATSPER4, CCDC136, CCDC150, CCDC160, CCDC186, CCDC73, CCDC80, CCNB2, CD180, CDAN1, CDH18, CDH22, CDK12, CDK3, CDK5RAP2, CDKN2A, CDX2, CEACAM5, CENPE, CENPF, CFAP43, CFAP44, CFAP57, CFAP61, CFP, CGNL1, CHD2, CHD7, CHMP1B, CHRM2, CHRM5, CHSY3, CLCN2, CLCN6, CLGN, CLSTN2, CLTC, CNOT1, CNOT12, COBLL1, COG7, COL11A1, COL15A1, COL21A1, COL22A1, COL24A1, COL2A1, COL4A3, COL4A5, COL6A6, COPA, CPAMD8, CPLANE1, CPS1, CR1, CRB1, CRELD1, CROCC, CSF1R, CSMD1, CSMD2, CSMD3, CSPG4, CUZD1, CWC25, CYFIP2, CYP11B2, CYP2A13, DCHS1, DCSTAMP, DDX11, DDX20, DDX3X, DENND1C, DENND2D, DHX34, DHX35, DHX37, DIP2C, DISP1, DISP2, DLEC1, DMKN, DMXL1, DNAH10, DNAH11, DNAH14, DNAH17, DNAH2, DNAH5, DNAH6, DNAH9, DNAJC14, DNHD1, DNMT1, DOCK10, DOCK11, DOCK2, DOCK3, DPP10, DSCAM, DSCAML1, DSP, DST, DUOX1, DYNC1H1, DYNC2H1, EBLN2, EDIL3, EGFR, EHBP1L1, EHHADH, EHMT2, EIF2AK2, EIF2AK4, ELFN2, EML5, EP300, EP400, EPC2, EPHB6, EPS15L1, ESPL1, EXOC4, EYS, EZH2, FAAP20, FAM135A, FAM186A, FAM193A, FAM47A, FAM91A1, FANCE, FAT1, FAT3, FBN1, FBN2, FBN3, FCN3, FCRL4, FGD1, FGD6, FGFR2, FHOD1, FIRRM, FLG, FLG2, FLT4, FLYWCH1, FMC1-LUC7L2, FMN2, FMR1, FRAS1, FREM1, FRYL, FSCB, GALNT7, GALT, GAREM1, GATAD2A, GCC2, GLG1, GLT8D2, GLYAT, GON4L, GOT2, GPR148, GPR179, GPRASP1, GPRIN1, GRAMD1B, GREB1, GRIA1, GRIA2, GRM1, GRM3, GSAP, GUSB, GXYLT1, HCFC1, HCFC2, HEATR1, HELQ, HERC1, HERC2, HHIPL2, HIF1A, HK1, HLA-B, HLA-DQB1, HLA-DRB1, HMCN1, HNRNPLL, HOOK3, HPSE2, HRNR, HSP90AA1, HSP90AB1, HSPA8, IFT140, IGF2R, IGSF10, IL16, IL19, IL9R, IPO7, IRF9, IST1, ITGB7, ITPRID1, JADE3, JAK2, JARID2, KALRN, KAT6A, KAT7, KBTBD8, KCNB2, KCNH3, KCNJ12, KCNJ3, KDM2A, KDM2B, KDM5A, KDM5C, KDR, KIAA1549L, KIAA1614, KIF13A, KIF14, KIF15, KIF19, KIF1B, KIF27, KLHL7, KMT2A, KMT2C, KMT2D, KRT75, KRTAP1-1, KRTAP4-8, KRTAP5-5, L1CAM, LAMA2, LAMA5, LAMB4, LAMC2, LAMC3, LARP1B, LATS2, LILRB4, LIMA1, LONP2, LOXHD1, LOXL3, LPIN1, LRCH1, LRP1, LRP1B, LRP2, LRP4, LRPPRC, LRRK2, LTA4H, LTBP2, LTBP4, LVRN, LXN, LY75, LYST, MACF1, MAGEC1, MAML1, MAML3, MAP1A, MAP2K3, MAP3K12, MAP3K4, MAP3K5, MAP9, MARCKS, MARF1, MAST4, MCM3AP, MCOLN3, MCPH1, MDN1, MED12, MED12L, MEGF10, MEGF6, MEGF8, METTL3, MICAL1, MIOX, MKRN3, MLH3, MMP2, MOCOS, MPO, MROH8, MRTFB, MSH6, MSI1, MTHFD1, MTMR4, MTOR, MTUS1, MTUS2, MUC16, MUC17, MUC2, MUC21, MUC4, MUC6, MUCL3, MUTYH, MVP, MYCBP2, MYH11, MYLK, MYO15A, MYO18A, MYO18B, MYO1E, MYO3A, MYO5B, N4BP1, NALCN, NBPF10, NBPF8, NBR1, NCOA3, NCOR1, NDUFS1, NEB, NEURL1, NEURL4, NEXMIF, NF1, NFE2L2, NINL, NLE1, NLRP2, NLRP3, NMT2, NNT, NOL6, NOMO2, NOS1, NOS1AP, NOTCH1, NOTCH2, NOTCH3, NPAS4, NPHP3, NPNT, NPR1, NRIP1, NRXN1, NSMAF, NT5DC3, NTRK1, NUAK2, NUDT7, OAS1, ODAD2, OPLAH, OR10G7, OR13C8, OR2L8, OR4N2, OR5P2, OR5W2, ORC4, OTOF, P2RX2, PABPC1, PABPC3, PAK6, PALLD, PBRM1, PCDH10, PCDH15, PCDH18, PCDH7, PCDHB13, PCDHB6, PCDHGB7, PCDHGC5, PCLO, PDE4C, PDE4DIP, PDS5B, PDZD2, PEAK1, PEG3, PGPEP1L, PHF20, PIK3C2B, PIK3CA, PIK3CG, PIK3R4, PILRA, PITRM1, PKHD1L1, PKP2, PLA2G4E, PLAC8L1, PLAUR, PLD3, PLEC, PLEKHA5, PLEKHG3, PLIN4, PLOD2, PLOD3, PLXNB1, PLXNB2, POLI, POLQ, POLR2A, POLR3B, POM121, POTED, POU6F2, PPP1R9A, PPP6R1, PRDM14, PRDM4, PRKAG2, PRKCE, PRKCQ, PRKDC, PROC, PROX1, PRPF8, PRPSAP1, PRR14L, PRRC2A, PRRC2C, PRSS38, PRUNE2, PRX, PTCD1, PTCH1, PTCHD3, PTEN, PTK7, PTPRB, PTPRM, PTPRQ, PXDN, QSER1, R3HDM1, RAB11FIP3, RAB24, RALGAPA1, RALGAPB, RAPGEF2, RAPGEF6, RASA1, RASGRF1, RBM20, RBM27, RBM39, RBPJ, RELN, RFC1, RGPD5, RGS9, RIMS1, RIMS2, RLF, RMP24, RNF145, RNF17, RNF25, RPL5, RPS6KC1, RRP12, RRS1, RSPH10B, RTL1, RTTN, RYR1, RYR2, RYR3, S1PR4, SAA1, SACK1B, SALL1, SART3, SCAF4, SCG2, SCN2A, SDK1, SEC14L5, SEC23A, SECISBP2L, SELE, SEMA3E, SENP6, SEPTIN4, SETD2, SETDB1, SETX, SFXN4, SGPL1, SI, SIGLEC10, SIGLEC8, SLC12A3, SLC16A7, SLC17A6, SLC22A6, SLC22A9, SLC27A6, SLC35B3, SLC39A10, SLC4A1, SLC4A8, SLCO1B1, SLF2, SLIT3, SLITRK6, SMC5, SMO, SNAP91, SOX9, SPATA17, SPEG, SPEM1, SPEN, SPG21, SPRED1, SPTA1, SPTAN1, SPTBN1, SS18, ST7L, STAG2, STARD3, STARD9, STAT6, STK11IP, STK31, SUCLG1, SUPV3L1, SUV39H2, SWSAP1, SYNE1, SYNE2, SYTL2, TACC1, TADA1, TADA2A, TAF1C, TAF1L, TASOR2, TBC1D1, TBC1D3F, TBC1D9B, TCF12, TCF20, TCHH, TDRD10, TENM3, TENM4, TET2, TFDP2, TG, TGM1, TGM6, THBS1, THBS3, THSD7B, TIAM2, TMC5, TMOD1, TMPRSS6, TMTC3, TMUB2, TMX4, TNC, TNR, TNRC18, TNS1, TOGARAM1, TOPBP1, TP53BP1, TPO, TRIM28, TRIOBP, TRPC4AP, TRPM6, TSHZ3, TSPAN19, TTC29, TTC7B, TTLL4, TTN, TTYH2, TUBGCP6, TULP3, TUT7, TYK2, UBAP2L, UBE2D1, UBE3C, UBN1, UGT2A3, ULK4, URB2, USF3, USH2A, USP15, USP18, USP29, USP35, USP40, USP45, USP51, VCP, VHL, VPS13A, VPS13B, VPS13C, VPS8, VWCE, VWF, WASL, WDFY3, WDR11, XIRP2, XPO1, XRCC5, XRN1, ZBBX, ZBTB21, ZBTB37, ZBTB38, ZBTB40, ZC3H18, ZC3H6, ZCCHC14, ZDBF2, ZDHHC22, ZDHHC9, ZFAT, ZFHX3, ZFHX4, ZFP69, ZFPM2, ZFR2, ZFYVE26, ZFYVE9, ZNF112, ZNF132, ZNF207, ZNF274, ZNF320, ZNF33A, ZNF407, ZNF423, ZNF519, ZNF646, ZNF687, ZNF699, ZNF717, ZNF800, ZNF841, ZNFX1, ZSWIM6, ZZEF1
Column: 43856_2026_1436_MOESM4_ESM.xlsx-Figure2a-gene

Genes (918): AAK1, AARS2, ABAT, ABCA3, ABCD1, ABHD11, ABLIM1, ACAD10, ACKR3, ACLY, ACO2, ACP5, ACTR1B, ACY3, ADA, ADAMTS9, ADAP1, ADAR, ADISSP, AFF1, AGXT2, AHCYL2, AIF1L, AIFM1, AK4, AKAP10, AKAP12, AKR1C2, AKT2, ALDH2, ALKBH2, ALOX5, ALPK2, AMDHD2, AMPD3, ANGPTL2, ANKFY1, ANKHD1, ANKIB1, ANKRD17, ANKRD44, ANKRD6, AOC1, AP1B1, AP1G1, AP2A2, AP3S1, AP5B1, APC, APCDD1, APOBR, APOD, APOL6, ARAP1, AREL1, ARF4, ARFGAP2, ARHGAP27, ARHGAP30, ARHGEF18, ARHGEF5, ARL2, ARLN, ARPIN-AP3S2, ARSD, ASB8, ASXL2, ATM, ATP6V0A1, ATP6V1A, ATP6V1B2, ATXN7, AVEN, B3GALT6, BAZ2A, BAZ2B, BBOX1, BBS1, BCAS3, BCKDHA, BCL2L1, BCL2L13, BCLAF1, BHMT2, BICDL1, BIVM-ERCC5, BLTP3A, BMP1, BMS1, BOD1L1, BORCS8-MEF2B, BPTF, BRCC3, BRD10, BRK1, BTN2A2, BTN3A1, BTN3A2, BTN3A3, C11orf52, C1QTNF1, C1QTNF5, C1QTNF6, C1orf21, C2orf42, C2orf76, C4orf36, C8orf58, C8orf76, CALR, CAMK1, CAMKK1, CAPN1, CBX7, CCAR2, CCDC125, CCDC198, CCDC88C, CCR2, CCZ1, CD200, CD24, CD248, CD84, CD99, CDC42BPB, CDC42EP2, CDC42EP5, CDC42SE2, CDIP1, CDK12, CDK2AP1, CDKN2A, CEACAM1, CEBPD, CELF2, CERS5, CERT1, CFAP68, CFLAR, CGNL1, CHDH, CHMP1A, CHMP6, CHN1, CHST7, CIT, CLCN5, CLCN7, CLDN3, CLDN5, CLEC10A, CLUH, CMC4, CMSS1, CMTR1, CMTR2, CNDP2, CNIH4, CNKSR3, CNPPD1, CNPY4, CNRIP1, COBL, COG8, COL23A1, COL5A3, COMMD6, COQ7, COQ8B, COQ9, CORO7, COX15, COX18, COX4I2, CPE, CPLANE2, CRAT, CRCP, CREBRF, CRELD1, CRIM1, CRYAB, CRYBG1, CTCF, CYB5D1, CYREN, DAB2, DCAF1, DCAF11, DCDC2, DCLRE1A, DCTN5, DDX23, DDX24, DENND1A, DENND1C, DGAT1, DGCR2, DGKQ, DGLUCY, DHX29, DIS3L, DLD, DLST, DNAAF19, DNAJA2, DNAJC11, DNAJC25-GNG10, DNAJC27, DNM2, DPP3, DPY30, DPYSL3, DUS2, DYNLL2, DZIP3, EBPL, ECHS1, EFNA3, EHD1, EIF2AK4, EIF3A, ELAC2, EMC4, EML4, EMP2, EMX2, ENPP5, EOGT, EPB41L3, EPHA3, EPSTI1, ERBIN, ERC1, ERG28, ERGIC3, ERH, ETFBKMT, ETV7, EVA1B, EVC, F2R, FAHD1, FAM120A, FAM13B, FAM13C, FAM149A, FAM185A, FAM193A, FAM53B, FAM89B, FANCG, FANCI, FAXDC2, FBL, FBP1, FBRSL1, FBXL16, FBXL5, FBXO44, FBXW4, FGD2, FGD3, FGR, FHL3, FJX1, FKBP15, FLNB, FLRT3, FOLH1, FRYL, FTSJ3, FXYD2, FZR1, GABARAPL1, GABRD, GAL3ST1, GALM, GALNT11, GALNT14, GALNT2, GAREM1, GAS2L3, GBF1, GBP5, GCDH, GGA2, GIGYF2, GJA1, GK, GLIS2, GLOD4, GLS, GLT8D1, GLTP, GLYATL1, GMPPB, GNG10, GNG11, GNL3L, GNPTAB, GOT1, GOT2, GPATCH8, GPC4, GPI, GPR155, GPRASP2, GPX7, GRB7, GRIPAP1, GRK2, GRPEL1, GRWD1, GSPT1, GSTM4, GTF2I, GUF1, H3-3A, HAPSTR1, HARS2, HAUS3, HAVCR1, HCFC1, HDAC10, HEBP2, HERC6, HERPUD1, HEY1, HIF1AN, HIPK2, HIRA, HLA-A, HLA-C, HLA-DOA, HLA-DRB5, HLA-G, HLF, HNF1B, HNF4G, HOGA1, HOXD10, HPS1, HSPE1-MOB4, HTT, IARS1, IBA57, IFIH1, IFIT3, IFITM2, IFITM3, IFT54, IFTAP, IL17RB, IL1RAP, IL3RA, IL6R, ILDR1, IMPA2, INAFM1, INAFM2, INHBB, INKA1, INPP4A, INPPL1, IQCE, IRF1, IRF5, IRS1, IST1, ITGB2, ITGB7, ITGB8, JADE2, JAGN1, JAK2, JAML, KANSL1, KANSL1L, KANSL3, KAT6B, KAT7, KATNIP, KCNIP4, KCNJ15, KCNJ8, KDELR2, KDM2B, KDM3B, KDM4A, KHSRP, KIAA0753, KIAA1671, KIF13B, KIF1C, KIF3B, KLC2, KLHL22, KLHL36, KMT2A, KMT2C, KRT10, KRTCAP2, KSR1, L3MBTL2, LAMA4, LAP3, LAPTM4B, LARP1, LARP4B, LARS2, LAYN, LCOR, LDB1, LDLRAD3, LETM1, LIMD1, LIME1, LINGO1, LMO7, LOX, LOXL2, LPIN2, LRBA, LRP10, LRRC19, LRRC20, LRRC25, LRRK2, LSM2, LSM5, LY6G5C, LYRM4, LYRM9, LYST, MACC1, MACF1, MADD, MAGEH1, MAP1LC3A, MAP2K4, MAPK9, MAPKAPK3, MARCKS, MARCKSL1, MARK2, MARVELD3, MBD1, MCM9, MECP2, MED10, MED18, MEIS3, METTL14, METTL6, MGAT4B, MICU1, MIEF2, MINK1, MKRN1, MNT, MON1B, MRGBP, MRPL30, MRPL36, MSH3, MSI2, MSMO1, MTCL1, MTF1, MTMR1, MTMR3, MUL1, MVB12A, MVP, MYCBP2, MYO1C, MYO1F, NAA60, NAAA, NAGLU, NARS1, NAT8, NBPF1, NCAPD3, NCDN, NCOA2, NCOA4, NCOR2, NDOR1, NDUFA12, NDUFA9, NDUFV1, NENF, NEO1, NFATC3, NFATC4, NFIX, NFKB1, NHERF1, NHS, NLRC5, NLRX1, NMB, NMT1, NOP9, NRGN, NRM, NSD1, NSD2, NSUN3, NT5DC2, NTAQ1, NUB1, NUDT6, NXT1, OCIAD2, OCRL, OGDH, OGDHL, OPA3, OR2I1, OSCP1, OTULIN, P3H1, P3H4, PAAF1, PABPC1, PACSIN2, PADI2, PAFAH2, PARG, PARP14, PARP4, PARP8, PARP9, PATL1, PAX8, PCBD2, PCNX3, PCYT1A, PDE12, PDE6B, PDIA3, PDLIM2, PDPR, PDXK, PEDS1, PEX26, PFAS, PFDN4, PFKFB3, PFKP, PGD, PGF, PGGT1B, PGM2L1, PHAX, PHF12, PHF14, PHKB, PHRF1, PHYKPL, PI4K2A, PI4KA, PIAS2, PICK1, PIGU, PIK3CD, PIP4K2C, PITPNM1, PKD2, PKIG, PKM, PKP4, PLA1A, PLAAT4, PLEK2, PLEKHA2, PLEKHA7, PLEKHB2, PLOD2, PLP2, PLPPR2, PLS3, PLXND1, PMS2, PNPLA2, PNPLA4, PNPO, POLR1A, POLR1H, POLR2A, POLR2H, POLR3B, POLR3E, POLR3K, POLRMT, POM121, POM121C, PON2, PORCN, POU3F3, PPFIBP1, PPIB, PPIH, PPP2R3A, PRAF2, PRDM11, PREX2, PRKAB1, PRKAG1, PRKCZ, PROM1, PRR14L, PRRG4, PSD4, PSMB8, PSMD11, PSME3, PSMG3, PTGFRN, PTH2R, PTK2B, PTMA, PTP4A3, PTPN14, PTPRJ, QDPR, R3HDM2, R3HDM4, RAB11FIP1, RAB11FIP4, RAB35, RAB36, RABL3, RAD50, RANBP2, RANGAP1, RASD2, RASGRP1, RASL12, RBIS, RBM14, RBM47, RBP5, RELL1, RENBP, RFC1, RFLNB, RFWD3, RGS12, RGS14, RHOC, RIGI, RIPOR2, RMND5B, RNASEH1, RNF121, RNF122, RNF4, RNF44, RPL14, RPL15, RPL24, RPL29, RPL30, RPL32, RPL37, RPL37A, RPL39, RPL8, RPLP2, RPRD2, RPS18, RPS2, RPS20, RPS24, RPS7, RPSA2, RPUSD3, RRAD, RRAGD, RREB1, RSPH3, RTN2, RTN4RL2, RTRAF, RUBCN, RUSC2, RUSF1, S100A16, SALL1, SAMD9L, SART3, SATB2, SCIMP, SCO1, SEC23IP, SEC24C, SELENOW, SEMA4D, SERPINH1, SETD4, SETD7, SF3A1, SF3B6, SFXN1, SGIP1, SGPL1, SGPP2, SH3BP2, SHARPIN, SHISA9, SHMT1, SHPK, SHTN1, SIK2, SIPA1L3, SIRT3, SLC12A7, SLC13A1, SLC22A11, SLC22A5, SLC25A4, SLC25A45, SLC26A1, SLC27A2, SLC2A2, SLC2A9, SLC30A9, SLC35A4, SLC35E1, SLC35G2, SLC38A7, SLC3A1, SLC44A4, SLC49A3, SLC52A2, SLC5A10, SLC6A13, SLC6A6, SLC7A2, SLC7A6OS, SLC7A9, SLCO4C1, SMCR8, SMIM10, SMTNL2, SMYD3, SNCG, SNRPF, SNX11, SNX2, SNX27, SNX29, SOX18, SP2, SPDYE3, SPG11, SPINK1, SPOP, SPRING1, SPTLC2, SPTLC3, SPTSSA, SQLE, SRCAP, SRD5A3, SREBF1, SRRD, SS18L2, SSH1, SSR2, ST14, STAT5A, STEEP1, STK39, STON2, STRADA, STX18, STX7, STXBP2, SULT1C4, SUSD1, SVBP, SYK, SYNRG, TADA2B, TANGO2, TANGO6, TAP1, TAPBP, TARS2, TBC1D22A, TBPL1, TCEA2, TCEAL3, TCF25, TCN2, TEX2, TFDP2, TFEC, TFIP11, TFPI2, TGFBI, THAP6, TIMD4, TIMM10B, TIMM8A, TIRAP, TLR3, TLR4, TMED6, TMEM106A, TMEM127, TMEM129, TMEM139, TMEM171, TMEM176B, TMEM177, TMEM192, TMEM230, TMEM268, TMEM39B, TMX2, TNFRSF4, TNFSF13, TNIP1, TNRC18, TNRC6B, TOB1, TOLLIP, TOP3A, TPST2, TRABD2B, TRADD, TRAFD1, TRAP1, TRAPPC10, TRIM11, TRIM14, TRIM22, TRIM26, TRIM34, TRIM38, TRIM39, TRIM44, TRIM56, TRIM69, TRMT1L, TRRAP, TSPAN13, TSPYL1, TSR1, TTC19, TTF2, TYMP, UBA6, UBD, UBE2C, UBE2Z, UBXN2B, UCK2, UNC13B, UPF1, UQCRC2, URGCP, USH1C, USP42, VAMP8, VASP, VCAM1, VMA12, VPS53, VPS9D1, VRK3, VTI1A, VWA1, VWA5A, WAC, WBP11, WBP2, WDFY3, WDFY4, WDR37, WDR55, WIPF2, WWC1, WWP1, WWP2, ZC3H7B, ZC3HAV1L, ZDHHC5, ZDHHC7, ZFP3, ZFYVE26, ZKSCAN1, ZMIZ2, ZNF142, ZNF263, ZNF346, ZNF384, ZNF429, ZNF550, ZNF552, ZNF561, ZNF562, ZNF611, ZNF646, ZNF655, ZNF706, ZNF76, ZNF764, ZNF827, ZNRF1, ZZEF1
Column: 43856_2026_1436_MOESM7_ESM.xlsx-Sheet1-gene

Paper: PMC13066385
